Paper: PMC12090703
Source: Rummagene, which extracts columns of genes from supplementary tables. Genes are given as human symbols even where the study used another organism, and not in the table's order.

Column: JNS-30-0.nxml-TABLE_1-Gene
Genes (9): EGR2, SBF1, GJB1, MPZ, PMP22, HSPB1, SH3TC2, GDAP1, MFN2
